Source: Rummagene, which extracts columns of genes from supplementary tables. Genes are given as human symbols even where the study used another organism, and not in the table's order.

Genes (7): ADCY6, ADCY2, ADCY5, ADCY8, ADCY7, ADCY3, ADCY4
Column: pbio.3002716.s008.xlsx-Sheet1-AC1

Genes (9): ADCY4, ADCY6, ADCY1, ADCY8, ADCY5, ADCY3, ADCY2, GAPDH, ADCY7
Column: pbio.3002716.s009.xlsx-Sheet1-Gene

Genes (8): ADCY2, ADCY6, GAPDH, ADCY7, ADCY5, ADCY8, ADCY3, ADCY4
Column: pbio.3002716.s010.xlsx-Figure_S2_table-AC1

Paper: PMC11271871
